Paper: PMC11862898
Source: Rummagene, which extracts columns of genes from supplementary tables. Genes are given as human symbols even where the study used another organism, and not in the table's order.

Column: CTM2-15-e70239.nxml-TABLE_2-Proteins
Genes (14): NSUN5, ALYREF, NSUN2, NSUN3, YBX1, TET3, NOP2, TRDMT1, NSUN4, NSUN6, ALKBH1, TET2, TET1, NSUN7
